Paper: PMC4448992
Gene lists read by software from the paper's tables and supplementary files (Rummagene). Names were converted to human gene symbols, whatever the organism studied; row order is not kept.

Column: can-9-539.pdf-6-Investigated
Genes (5): XRCC1, NBN, ERCC1, OGG1, ERCC2
